Source: Rummagene, which extracts columns of genes from supplementary tables. Genes are given as human symbols even where the study used another organism, and not in the table's order.

Genes (5): CD24 CD86 CREB1 MAP2 SLC17A6
Column: 41467_2022_31336_MOESM7_ESM.xlsx-Fig_3b-Unnamed_0

Genes (25): ALDH1L1 ATG5 CACNA1C CDC42 CREB1 CSPG4 GABRB3 GABRG1 GFAP LDLR MAP2K7 MT-CO1 NCAM1 PLP1 PTPN11 S100B SLC17A6 SLC1A2 SLC6A1 SOX10 TFEB TLR4 TRADD UBA1 UBE2O
Column: 41467_2022_31336_MOESM4_ESM.xlsx-Decoding_design-Protein_panel_2_45
Caption: sequence corresponds to only one type of protein target as is predesigned (Supplementary Data **1**)  Supplementary Data 1

Paper: PMC9213506
